Paper: PMC9351124 (part 1 of 2)
Gene lists read by software from the paper's tables and supplementary files (Rummagene). Names were converted to human gene symbols, whatever the organism studied; row order is not kept.

Column: 12864_2022_8759_MOESM2_ESM.xlsx-Cluster0-MOSCATO
Caption: AUC cutoffs for each of the 8 cell clusters are provided in Additional file **2**  Additional file 2 Gene and protein selections
Genes (94): SKAP1, CD99, TNFAIP3, RORA, MZB1, SAMD3, RASGRP1, CD74, SOX4, LCK, CD2, LAT2, SLFN5, PRDX2, RCAN3, ARL4C, SYNE2, KLF2, PTPRC, CDC14A, ANXA5, TMSB4X, TMSB10, MAL, IL32, NELL2, FLT3LG, CD52, KLRB1, ANKRD28, SLAMF1, DDIT4, BIRC3, TUBA4A, SERPINB1, BTG1, PRSS57, ISG20, S100A10, CD247, FAM107B, NR4A2, CXCR4, CD3G, GIMAP4, S100A4, CD6, STMN1, CD48, LTB, SIT1, S100A6, HSP90AB1, SAMHD1, CAST, JUNB, CD27, CAMK4, MYL12A, LAT, GAPDH, CD3E, ADD3, SPOCK2, COTL1, PPP2R5C, EML4, CD3D, CALM1, TPM4, CLEC11A, AIF1, CD34, GSTP1, FYN, UPP1, TC2N, SUSD3, GZMM, SPINK2, SUCLG2, IL7R, CDK6, TRABD2A, TTC3, PIK3IP1, BCL11B, DOK2, CD4, B2M, CHD7, GIMAP7, LYL1, ID2

Column: 12864_2022_8759_MOESM2_ESM.xlsx-Cluster0-AUC_0_3_or_0_7
Caption: AUC cutoffs for each of the 8 cell clusters are provided in Additional file **2**  Additional file 2 Gene and protein selections
Genes (11): CD74, DYNLL1, CD79B, CLIC1, ZNF90, MTDH, LAPTM5, DBI, TCL1A, CD37, UBB

Column: 12864_2022_8759_MOESM2_ESM.xlsx-Cluster1-MOSCATO
Caption: AUC cutoffs for each of the 8 cell clusters are provided in Additional file **2**  Additional file 2 Gene and protein selections
Genes (10): SLC25A5, TNRC6B, HSPA8, UBA52, PNISR, EIF1, AKR1A1, PPP4C, HMGB1, SPCS2

Column: 12864_2022_8759_MOESM2_ESM.xlsx-Cluster1-AUC_0_3_or_0_7
Caption: AUC cutoffs for each of the 8 cell clusters are provided in Additional file **2**  Additional file 2 Gene and protein selections
Genes (36): CD37, MTDH, ARGLU1, CYBA, SRSF5, HNRNPA2B1, BTG1, EEF1A1, EEF1B2, LUC7L3, DDX5, ANKRD28, PNISR, SEC62, PNN, LAPTM5, EIF1, CD74, EIF4A2, PABPC1, SON, FUS, ARHGDIB, UBB, CD69, RBM39, TMSB4X, EEF2, SOX4, UBC, HMGB1, HSP90AA1, ACTG1, N4BP2L2, TPT1, HNRNPA1

Column: 12864_2022_8759_MOESM2_ESM.xlsx-Cluster2-MOSCATO
Caption: AUC cutoffs for each of the 8 cell clusters are provided in Additional file **2**  Additional file 2 Gene and protein selections
Genes (40): PFDN5, EIF1, KLF2, SOX4, ITM2C, OXNAD1, AVP, CTPS1, TPT1, LAT2, NBEAL1, CD63, PABPC1, BCL11A, HSPB1, EEF1A1, TYROBP, HPGDS, MRPL1, CTLA4, NACA, FAU, CD52, MRPS11, FOS, GIMAP7, SMDT1, HINT1, IGFBP7, SLC2A3, JUN, CD3D, RNASET2, UQCRB, VIM, BNIP3L, PAWR, LEPROTL1, COMMD6, ORAI3

Column: 12864_2022_8759_MOESM2_ESM.xlsx-Cluster2-AUC_0_3_or_0_7
Caption: AUC cutoffs for each of the 8 cell clusters are provided in Additional file **2**  Additional file 2 Gene and protein selections
Genes (48): FERMT3, RAB8A, TPM4, CCND2, GTF3C5, SERF2, CD44, CTSA, CD63, CD69, MYL6, UBC, CAPZB, PLEK, DRAP1, FCER1A, MSN, LAPTM5, CD34, CDKN2A, B2M, TYROBP, LTC4S, CD84, CITED2, CLEC11A, GSN, ZBTB16, IL2RG, HCST, BTF3, TMSB10, LAT2, IER2, PTTG1IP, JUNB, NBEAL1, GFI1B, NPM1, PDLIM1, CLIC1, CD99, RBM39, CTSW, SH3BGRL3, CD82, SAT1, TMSB4X

Column: 12864_2022_8759_MOESM2_ESM.xlsx-Cluster3-MOSCATO
Caption: AUC cutoffs for each of the 8 cell clusters are provided in Additional file **2**  Additional file 2 Gene and protein selections
Genes (18): CCDC90B, FDPS, LAMTOR1, HSPA14, BAZ2A, MAGED2, ASCC2, SAFB2, MYO1F, IFNAR2, NXT2, TMEM170A, MDH1, CLK1, CHD8, ATXN3, RGS10, DYNLRB1

Column: 12864_2022_8759_MOESM2_ESM.xlsx-Cluster3-AUC_0_3_or_0_7
Caption: AUC cutoffs for each of the 8 cell clusters are provided in Additional file **2**  Additional file 2 Gene and protein selections
Genes (57): JUN, GABARAP, RTN4, RBM39, COMMD6, NKG7, NPC2, PNISR, GADD45B, NBEAL1, CD14, PNRC1, ARHGDIB, BTG1, PSAP, YPEL5, HBA1, MPEG1, FCN1, SOX4, FTL, PLAC8, ACTB, FGL2, PFN1, ZFP36L1, KLF6, EIF1, GAPDH, HBB, TYMP, CCNI, CST3, CTSZ, DDX5, SERPINB1, CD74, GMFG, LRRFIP1, EIF5, RAC2, ACTG1, HSP90AA1, TGFBI, CTSS, TUBA1A, HBA2, HMGN1, UQCR11, ANXA5, IFITM2, HMGB2, PMAIP1, SAT1, PLP2, ANKRD28, SRSF5

Column: 12864_2022_8759_MOESM2_ESM.xlsx-Cluster4-MOSCATO
Caption: AUC cutoffs for each of the 8 cell clusters are provided in Additional file **2**  Additional file 2 Gene and protein selections
Genes (17): CSNK1D, GZMH, CDK6, ANXA6, PPP2R5C, NKG7, AIF1, B2M, GNLY, CLEC11A, ID2, FGFBP2, IL32, DUSP2, S100A10, TMSB4X, GZMA

Column: 12864_2022_8759_MOESM2_ESM.xlsx-Cluster4-AUC_0_3_or_0_7
Caption: AUC cutoffs for each of the 8 cell clusters are provided in Additional file **2**  Additional file 2 Gene and protein selections
Genes (31): PNISR, NAP1L1, FUS, DUSP1, KLF6, TPT1, S100A4, UBA52, CALM1, FOS, ID2, UBB, HNRNPA1, EIF3E, EEF1B2, GZMH, CCNL1, EIF1, CCNI, HBB, JUN, PNRC1, NKG7, HSP90AA1, EEF1A1, NACA, SRSF5, SRSF7, B2M, HBA2, HBA1

Column: 12864_2022_8759_MOESM2_ESM.xlsx-Cluster5-MOSCATO
Caption: AUC cutoffs for each of the 8 cell clusters are provided in Additional file **2**  Additional file 2 Gene and protein selections
Genes (20): AZIN1, SRSF5, DDX18, HDAC1, PMS2, PPP6C, HSPA9, DYNC1LI1, SRSF11, TPM4, DCAF13, FGFR1OP2, ANKRD28, SPG7, CALCOCO2, OSBPL9, RBBP4, URM1, CSNK1A1, ESF1

Column: 12864_2022_8759_MOESM2_ESM.xlsx-Cluster5-AUC_p-val
Caption: AUC cutoffs for each of the 8 cell clusters are provided in Additional file **2**  Additional file 2 Gene and protein selections
Genes (1610): RINL, GOLIM4, BIRC2, KSR2, ANKRD36C, LPIN2, PAM16, ANK1, MAP2, TAPBP, LGMN, KGD4, SMIM14, RORA, POLR2G, NME2, CYFIP2, KLHL5, CYB5A, MTHFD2L, PEX39, SSTR2, ACADM, CSGALNACT1, LXN, CFL1, DERA, SPATS2L, EEF1G, UBE2G1, MTRFR, FCER1A, CD27, ERG, ATF6B, EML4, NPDC1, FCRL5, PARP12, ST6GAL1, ZBTB48, OSGEP, CSNK2B, UPF2, LYSET, MED12L, MT2A, CCM2, DEK, KLRB1, GBP1, SFMBT1, DACT3, STK24, AZIN1, GCSAML, LEPROT, NCOA7, BCDIN3D, RHOBTB3, TWSG1, CORO1A, DRC12, TSPAN7, MAP1LC3B2, SPAG7, NOSIP, CFD, GAB1, PKM, CLEC2B, SEMA4A, IFNAR2, ASF1A, BCL2, CCDC90B, HNRNPLL, ITM2B, TFPI, SIAH1, NRG4, SGPP1, CD6, DDX5, EXOG, HS3ST1, FKBP2, HNRNPDL, SELL, MAGEF1, TIPIN, GZMH, CD74, IL4I1, MRPL51, DNAAF9, SBF2, USP15, PABPC3, MAP1LC3B, MYO3A, PLAC8, TRPM4, TMEM44, SRRM2, RAB1A, GATA2, RRBP1, NUBP1, ARL2, MAGED2, TYMP, CHD9, SMIM20, PSMB1, SDHC, NPM2, CFDP1, TTC3, IER3IP1, MPG, NMT2, GRHPR, MED7, CSF3R, LILRA4, GNLY, CBR4, GRN, MRPL13, MTDH, PTDSS1, TPM4, S100A6, EMC6, SIPA1, EBF1, ITGB3BP, APH1B, LTBP3, MORF4L1, PTTG1IP, OAZ2, MED19, VIPR1, TMEM126B, SP100, MRPL21, USP8, DHRSX, ABHD3, PAK1, TMED1, C1orf21, THNSL2, SURF1, CD320, ATP1A2, P2RX1, TFPT, PPP1R14A, STAU2, OGFR, RMDN2, DNAJA1, PLD1, CDK11B, TRMT13, PDCD4, GTF2B, ZNF552, IL1B, TMEM175, ARHGAP24, DOCK5, VSIG10, DGCR6, CD14, TGFB1, FXYD1, CASP4, ZNF90, FAM53B, GNAQ, FBXL20, SPNS3, NEK5, CAPN2, GUCD1, CXXC5, GEMIN6, CEP70, RNF181, CKLF, TMEM238, STAP1, DNAJB6, TPSAB1, ZBTB34, E2F5, IRF1, MNMIP1, MAP7, POMC, PLXND1, NAGK, IGLL1, MAD2L1BP, CREB3L2, HMOX1, ATRAID, IL18, TNFAIP3, ETS1, TOR1AIP2, ECI1, CD300A, AASDH, ZNF843, FTH1, VEZF1, SMYD4, PSMD9, SRD5A3, UQCR10, HAPLN3, ST3GAL5, NDUFS6, HIGD2A, IFITM1, SDHAF2, PLEKHA2, LPCAT1, MCTP2, THBS1, PTK2B, COLEC12, WASF2, KCNG1, SRSF3, SAMHD1, BCAS4, SH3BGRL3, GLRX, SMAGP, SORL1, CWC15, CLINT1, PYHIN1, ICAM4, DAD1, SPCS1, GPSM1, RBMS3, SPRYD4, ZCRB1, LIMD2, RAB38, ACTR10, SAP25, SUDS3, NT5E, MBD5, CRIP2, CDC40, S1PR1, LDHA, NOP10, C2orf76, SLIRP, LSM1, BROX, SH2D1A, LRRC57, DDB2, CRYBA4, SPARC, ECM1, BEST4, CRIP1, GADD45B, PRR5L, DPEP1, BFSP2, ADA, HSPBAP1, PEBP1, JUNB, LARP7, GAB2, LPCAT2, MAP1A, NINJ1, MIEN1, EIF1AY, GRB2, PSMA4, MAZ, RAD51C, B3GAT2, EVI2B, DYRK4, STAT4, PHEX, NIT2, HSH2D, IL2RB, C12orf42, MMRN1, FBXO22, MYC, NDUFA12, PPP2R3C, COA6, SNRPD2, DNAAF2, DEGS2, STK17B, POLR2I, CETN3, IGFBP7, EHMT1, PHF14, UBE2L3, ST3GAL1, TIMM17B, MSRB3, VPREB3, SH2D2A, VPS28, KCNK9, TAS2R4, IGF2BP2, NENF, TMEM134, PSENEN, CNBD2, UBC, SUN2, IL10RB, TPD52, SMC4, UBB, MT1F, TRIB2, PPP1R11, CYBA, TREX1, CUTA, DISP2, ARID3A, ENPP2, AKIP1, PHB2, CTSH, USP45, SVIP, MME, FGFBP3, NFU1, PNMA1, EXOSC1, ATP2A1, GPSM2, RNGTT, MCL1, NSMCE2, CYB561A3, COX7B, ZNF677, CEACAM1, MAPDA, PTRHD1, ALOX5AP, EIF1B, GPT2, SERPINF1, IGSF10, LSM2, NHSL2, RCE1, ACOT13, VAMP1, RNF24, CLEC11A, SNRPN, BOLA2B, PPP6R2, SIT1, MRPL44, MAF1, PPP1R3E, BEX2, SPIB, SRGN, NDUFB3, CLEC4A, CTSL, GTF2F2, ERH, TATDN1, ISG20, GFOD2, AKIRIN2, ARHGEF1, TXLNB, MKKS, NOLC1, ST3GAL6, KCNK6, CIRBP, TESC, C2orf68, GAPDH, ACBD6, DGKG, PTPRC, BAZ2B, MMP9, PABPC1, CSTF3, ADRB1, RILPL2, PLP2, ABI1, HBG2, IAH1, S100A10, UBL5, DUS1L, ITGB1BP1, POLR2K, IFT27, TCEAL1, HMGN3, COX20, HSPD1, HAPSTR1, MKNK2, SCML4, NDUFB8, NUCLEOLIN, SUMO2, TMEM219, SERF2, YWHAZ, NUDT1, SQLE, NDUFC2, APOL1, SUMF2, PSMA6, PRAM1, WNT3, LRRFIP1, FCN1, NSUN4, ANAPC11, NPM1, SMDT1, IL7R, C11orf71, PDE6B, COA3, IKBIP, GOLGA6L4, SEC62, P2RX5, UXT, UTY, PRPSAP1, ETFA, RNF139, PTPN7, OGFOD3, MBNL1, SERPINA1, TCF7, LUZP1, SDHB, ARRDC3, PFDN6, GABRA4, TLE4, POLR2L, ITGA4, CSNK1G2, LEPROTL1, HCST, PNOC, ZNF26, MFAP1, UBE2D2, CR1, KCNN4, LY9, CDK14, SEC11A, CCND3, CCDC127, MAFG, PRR13, POLR3K, LYL1, ECHS1, ZNF107, PFN1, IFI27L2, SULF2, NMNAT3, CCDC12, RHNO1, SGCE, RAPGEF3, MRPS24, TMEM243, CHMP5, CARS2, TRPS1, DUT, BSPRY, SMAD3, EVI2A, EIF2S3, RGS18, EEF1D, TEAD2, LRRN2, GIMAP5, PRDX2, DUSP1, SLC25A6, SLC35E3, RNF170, APBB2, CD84, GTF2A2, FAU, DECR1, FANCL, LPL, NDUFB1, PSME2, SH3RF1, FLT3, SYTL4, AP4S1, GTF3A, VWF, PIM3, SLC4A7, HRK, VOPP1, INPP5F, ATP1B3, PHPT1, PROM1, TMEM59, TTC9C, UGT2B17, SUPT4H1, CYBRD1, COL9A3, MGST1, PGLS, TCOF1, PAAF1, ITPR3, TUBA4A, CCDC14, NEDD8, IKZF3, DDIT3, CD8B, MATR3, OST4, CHRAC1, PTPRF, HSPG2, CALM2, MMADHC, MSI2, VAMP8, PSD3, OTUD1, PIGP, DPM3, RASGRP1, DUSP4, PIK3CD, TRIM58, ZNF92, BMF, UFC1, ROMO1, NDUFA3, NOTCH2, ELOF1, TMEM14A, TUBB2A, PDE6G, S100A9, PTGS2, FGFBP2, TAF10, CD247, PLTP, FAXDC2, MRFAP1, PCBD1, TMEM204, NHSL3, IFT57, RAB11A, YBEY, TSLIG1, GNG2, ALDOA, PPIL3, MBOAT7, MPC2, FILIP1L, SPOP, LTB, NDUFV3, CD63, SRSF10, ZNF667, NDUFA11, ARHGEF18, DDX46, RGS16, COPS4, HSBP1, TMEM14C, L1TD1, PAG1, VPS29, RASGRP3, AP1S3, LAT, LY6E, FCER1G, TNFRSF18, HOXB4, AKR1C3, LAPTM4B, CNPY2, NEGR1, CYBB, STK11, PPHLN1, ZFP36L2, OXLD1, LYZ, FCRL1, C1orf216, MRPL47, TMSB4Y, NUDT3, ST14, SUCNR1, JMJD1C, COMMD1, CD28, MAP3K13, DNAJC7, ZDHHC24, RAB1B, IFNGR2, PSMC5, GPR65, ZNF264, CRIPT, ZNF706, SLTM, LTBR, GPM6B, LGALS3, SLC35B2, GRK4, CD52, HIBCH, RWDD1, LUC7L2, UMODL1, PCDH9, CCDC57, NDUFA6, RALBP1, ANGPT1, RTP4, DYNLL1, PMAIP1, CMBL, CIITA, MRPL22, NUDT5, MYB, TMED8, S100A13, F5, SIK1, PTPRCAP, EGR1, EVA1B, PLEKHM2, KLF3, CNPY3, CCDC88A, BPHL, SLC14A2, SPINK2, GPR183, SERPINB8, NDUFA2, ANXA2, APLP2, HOXB6, RBM3, TRIM56, WT1, RNF7, APOBEC3C, IL32, GPX7, MYH9, MTHFD2, CLEC2D, EIF4A3, EMILIN2, GPR18, FUBP1, NFKBIA, MED21, LDHB, LSR, ID3, LHFPL4, PDZD11, MORF4L2, CAMK4, TIMM8B, CA5A, MRPL50, ANKRD54, NUTF2, SYT17, NACA2, ZDHHC19, BIVM, CD81, DLG2, IL4R, PLEKHA5, HOXA9, PDE7A, DRAP1, ATF3, CNTNAP2, MRPL53, KDELR2, COX5A, PCGF1, SLX1A, POU2AF1, UQCRQ, ZNF185, ADRB2, PLK3, BIRC3, MYL6B, PSAP, COX7C, GPR85, GABARAPL2, PTCRA, RFTN1, KLK2, MRPS23, S100A8, TRABD, LSM6, ERP29, BTF3, GMFG, DNTT, ZNF605, KLHDC3, TES, ZNF296, WDR83OS, ATP6V1D, BCAT1, TPST2, CAPN12, MRPS22, IRS2, LPAR5, CDKN2C, CD72, ROR1, MRPS5, FBXO15, ITPA, LBR, SNX22, TFDP2, TMEM179B, PRKACB, UGCG, GADD45GIP1, AK5, IRF2BP2, TMBIM4, MED11, SLC12A6, FIBP, IMMP2L, TBX21, CYP1B1, ARID4B, ANAPC13, UBA52, PRSS57, DUSP10, HDC, FLNA, VIM, CHI3L2, TSTD1, LTA, ECH1, NDUFB9, SLC9A7, ADAM19, STMN1, NDUFA13, COX8A, JTB, CCDC152, LYRM7, GFOD1, YTHDC1, ALDH5A1, HMGCL, NDUFB5, CMTM8, SYNGR1, SNF8, CCDC171, SNRPG, SOX4, TOX4, MPV17, COXFA4L3, TMEM106C, MAN1A1, COL24A1, S100A4, KRCC1, DTNBP1, RUNX1, PHTF1, NIPA1, RSBN1, RGP1, CCNA1, TRIM69, IRAK1, PMEPA1, ATP6V1G1, HEXIM1, MSRB2, GARIN2, HADHB, NCK2, CTPS2, ORMDL2, KDM5D, FAM219B, GIMAP1, KREMEN1, GINS2, DBI, FOXP1, NDUFB2, YWHAH, HNRNPL, CRYZL1, SNAPIN, GDPD4, SAMD3, NUCB2, ZBED2, GUCY2C, CD8A, IL7, MAP4K5, SON, SOBP, TUBB, ABCA6, HNRNPA1L2, TMSB10, RENBP, HSD17B11, STAG3, TNFRSF1A, CD3G, HSPE1, FAIM, SLAMF6, TIE1, CLIC3, AHNAK, SFXN1, RHOH, COL9A2, ARPP21, PRKCA, VMA22, DNAJC8, MRPL30, TM2D3, ARHGAP22, SIDT1, HPGDS, TP53I3, RCSD1, HSPB1, BEND7, NFKBID, OAS1, CDKL1, NDUFA8, MRPL33, CYC1, HBA1, BIN1, ST6GALNAC4, IFT25, DNMBP, FLT4, SV2A, ATXN3, ATP2C1, P2RY8, LTC4S, RNF130, SLAMF7, PTPN12, CXCL3, PLAGL1, DRC4, SPAG6, SF3B5, ITGB2, PYGL, TCEAL4, DDT, ABHD17A, SRP14, HAX1, KTN1, GNA15, NPTN, SOCS1, IMPA2, ZNF358, WNT10A, TXNDC17, B4GALNT3, RAP1B, BRI3, LMO7, TSHZ2, C18orf32, STRADB, PNRC2, DHRS7, HMGN1, ACAP1, DUS2, GABRB2, PSMG1, CMTM3, TNF, ATXN1, EBI3, GZMA, GPR155, SLX9, CRABP1, GNG8, MYL12B, PPCDC, CLEC4C, SNX20, ZNF830, TSC22D1, MTIF3, PSMB7, SBDS, TGIF1, ATP6V0E1, NDUFS4, CCL22, MRPS33, CD2, CNN3, ICA1, ILK, GSTM5, VCF1, NDUFS3, FAT3, UBL7, ZNG1A, STK17A, ABCA9, PRF1, GDE1, SESN3, TNFRSF17, IMMP1L, GPATCH11, ACTG1, CHCHD10, MCTS1, GLO1, FCER2, MS4A1, SLC25A42, BBC3, YBX1, CACUL1, FAM107B, IL3RA, EID1, SUSD1, MPLKIP, CD83, RNH1, CKB, SLITRK4, SCPEP1, ZFP36L1, WBP2, RNF5, RNASEK, LATS2, LAX1, LAMTOR2, RTF1, PPM1K, CD4, ELAC1, COIL, WDR31, SCIMP, SKP1, CACNA1A, SRGAP3, ARHGAP25, TMEM67, TCEAL3, CMTM7, RYK, DPM1, DENR, AICDA, GGA1, MTURN, TNFRSF4, JMJD6, ABI3, RSF1, HSP90AB1, ARFGAP2, RTN4, SH3BP2, KDM4C, CREG1, GRK6, COBLL1, RAB32, PDE4D, DEMA1, CCDC85B, FLT1, MEIS1, CD3D, KCTD17, GTSF1, DAPK1, FCRL2, KCNMB1, CTSS, DMKN, COX6A1, TMEM259, VDAC1, MAP4K4, COX6C, SERPINF2, ZMIZ1, PNKD, ITK, MRPS16, THTPA, HIP1R, SEMA4B, AHSA1, POLR3GL, PDE6A, TCP11L2, TWF2, BCL9L, SSR3, JAGN1, AIF1, CLMB, JUND, ALYREF, SYNC, HNRNPH1, C15orf40, PHACTR2, RAB4A, FRY, APOLD1, CTSG, ZFP14, MYL6, PTPN2, NAT9, MRPS7, HNRNPD, QRSL1, AKR1A1, FCRLA, CHCHD1, FSCN1, ATP1B1, IL17F, CD200, ACTB, CCDC107, ZNF562, RASSF6, HYAL2, CORO1B, IFNAR1, YIPF3, HDDC3, LENG8, NCF4, EEF1A1, EEF1B2, GTF2H5, GDF11, POLR2J3, RASA2, CD34, NMB, POLE4, TEC, TPMT, SAMSN1, ESF1, ITM2A, ENY2, TOP1, FCGR2B, HSPA5, LITAF, HNRNPC, TCF4, LCP1, PTMA, SSB, CHMP4A, FKBP3, GZMB, PTPN22, ENTPD1, PRR4, HBG1, FTL, SNX10, ATL1, MANSC1, HIF1A, PNMA5, ROCK1, TMT1A, TMEM176B, SIPA1L1, TIFA, FADS1, SFT2D1, ZNF557, BOLA2, CLDND1, ARRDC2, IVNS1ABP, TLR10, SGSH, IFNG, MRPL27, ZNF775, JAK3, MAVS, GBP5, DPYSL3, FMOD, ATP2A3, HBA2, PFN2, PHKG1, SEC61G, MEX3B, DYNLRB1, HTRA3, TNFRSF13C, ADAMTS6, NEU1, SPATS2, DUSP26, NDUFV2, FABP5, HMBOX1, SEPHS2, CREBZF, HYI, CYP20A1, NDUFA7, SOWAHD, SLC16A4, LMO4, LYRM4, SOD2, TALDO1, EEF2, CD7, GPN3, C9orf43, APOBEC3G, TACC1, FAM177B, RAB13, GZMM, UBE2J1, ABLIM1, MGST2, PARK7, RSBN1L, SH3D19, AGPAT2, RGCC, EIF5B, CD44, TOP6BL, SKAP1, BANK1, UQCR11, TRIM28, PRDX1, CLDN5, CCL2, EIF3J, EIF3B, OPTN, CLNK, CRTC3, POLR2F, S100A12, ERGIC3, ZNG1E, MRPS14, BACE2, ANKRD28, ZFYVE21, SMIM15, TMEM256, TMCO1, FNDC3A, RHPN1, BRK1, BANF1, PCM1, MRPL18, SLAMF1, ATP6V1E1, CPXM1, TP53INP1, MTF2, GNAI2, UPF3A, ARMCX1, PTGER4, POLR2J2, DDAH2, CXCL5, BAALC, SLC25A45, CD40, ASPSCR1, PILRA, UCP2, UGP2, IFI16, CCDC3, CYTH2, DDX3Y, BTG2, MDH1, NDUFB6, NKG7, ZSWIM7, TMED9, EIF3E, PIGR, UVRAG, COX16, TSG101, MIF4GD, TPI1, ZDHHC12, UBE2E1, ZCCHC10, KLF2, ARHGEF2, TMEM107, DMD, CDKN2A, CXCL1, CLIC1, EGFL7, MAMDC2, NUDT17, SRP19, GIMAP4, EIF3H, RBX1, TRAPPC2L, EMC10, C14orf119, GNPTAB, ETFB, CHST12, EIF4A1, NEIL1, STIM2, SUSD3, PLEKHA1, TMEM258, IL2RA, A1BG, PPIA, TRIM72, BTK, TDG, TMEM71, TRIM47, INPP1, PTK2, NFE2, SMARCB1, FXYD7, FHIT, GCHFR, ITGA2B, TSPAN13, TTF1, CD3E, NIPSNAP3A, APOD, MED18, COA4, YWHAE, PDLIM1, MBD2, ENDOV, LUC7L3, LAG3, METTL23, CHLSN, RCN2, BLNK, VAMP5, TSEN34, MRPL52, VEGFB, RUNX3, NFYB, DNAJC15, SNX3, FNIP1, SOD1, GABPB1, DGKD, IQSEC1, LSM10, BLOC1S1, GFI1B, SLC31A2, CMC2, AKNA, NT5C, GDPGP1, ZNF580, TSPAN33, WBP4, DENND3, SRCAP, GAN, ARL3, CLEC9A, PYCARD, COX7A2, LAMTOR1, YBX3, PFDN5, C11orf24, THOC7, IL10RA, TCEAL8, LGALS1, NDUFAF3, CLTA, COX5B, SPATC1L, FAM228B, PIP4K2A, SDF2, VKORC1, TMEM60, PCMT1, SCNM1, CDK2AP1, FCRL3, POLD4, RGS10, LIN7B, AIM2, TOP1MT, DRAM2, HDIP1, QPRT, TCL1A, C1GALT1C1, VCAN, S100A11, ADD3, PFDN2, SNRPB2, MAP2K6, DPY30, MZB1, SERPINB2, SPECC1, AKR7A2, VMP1, PLD4, SLC5A3, LYRM2, BNIP3L, NDUFA1, POLG2, NDUFS5, SMIM10, ISCU, CCR6, RGS2, XCL1, SERPINB1, COTL1, RIC3, SPON2, IRF4, NFKB2, ARLN, ADTRP, ENO1, PTPMT1, LIAT1, MYLK3, ST3GAL4, DUOX1, TXN, SNRPC, MPRIP, SLC48A1, LSM3, CD163, NDUFC1, NDUFB4, TTLL7, ESD, ST18, HBEGF, RNF41, WDR49, MMP17, PMF1, KLF8, ZBED11, CSNK1E, SNRPE, EMC2, RAP1A, RTN3, NSL1, TMEM69, IGLL5, RBM4B, MYO18B, ORAI2, LY96, NFIX, KIT, SAMD7, GIMAP7, SCCPDH, RASGRF1, CTSB, NHLRC3, GPM6A, ATOX1, JUN, TRMT1, SLC39A4, ERLEC1, MRPS18C, DYNC1I2, RABGAP1L, KBTBD3, COMT, SPN, BEST1, PSMA2, PIN4, MCM7, ZNF397, RHOC, PET100, PIM2, LY86, NMI, CTDNEP1, IGF2BP3, RASA3, CIRSR, NRXN2, LLPH, CST7, U2AF1, LRRC28, XBP1, JDP2, FAM184B, NSMCE1, ODC1, MGME1, CHMP1B, DST, CD70, UQCRH, LRP12, COX14, CPA3, PRICKLE1, MEA1, C12orf76, MPHOSPH8, FYN, BTLA, GEMIN7, CEBPA, ZNRF1, ZC2HC1C, DRAXIN, LCK, CDIP1, HBB, ARHGAP44, FOS, SYF2, B2M, ANXA6, CXCR4, LYN, HINT2, C19orf53, STAM, TRMT112, MNDA, TMEM50B, NPR3, GSTP1, ZNF385D, EIF4A2, COCH, USP9Y, ACYP1, SERPING1, ATP8B4, ERAP2
